Paper: PMC7393135
Source: Rummagene, which extracts columns of genes from supplementary tables. Genes are given as human symbols even where the study used another organism, and not in the table's order.

Column: 41598_2020_69737_MOESM4_ESM.xlsx-IPAH_siHDAC1_DEGs-IPAH_PAAF_HDAC1_siRNA_versus_IPAH-PAAF_Scrambled
Caption: Supplementary Information 2
Genes (43): BAHD1 BFAR BLOC1S5 BNIP2 BRME1 C1orf198 CBL CCNT1 CDC50A CHMP3 CUEDC1 CYP2U1 DCAF12 DYM GDI1 GPAT4 GYG1 HDAC1 HDDC2 INTS3 LTBP1 MICOS10 MIMS1 NEDD4 OR2A2 PAFAH1B2 PLEKHB2 POLR2A RHOBTB1 RRP1B SDC4 SLC2A14 SMIM13 SMPD1 SRI SSR3 THSD4 TMEM192 TMEM248 TMEM263 UTP25 YDJC YRDC

Column: 41598_2020_69737_MOESM4_ESM.xlsx-IPAH_siHDAC2_DEGs-IPAH_PAAF_HDAC2_siRNA_versus_IPAH-PAAF_Scrambled
Caption: Supplementary Information 2
Genes (74): AGGF1 AP1AR ARHGAP5 ASPH ATAD1 ATP2B4 ATP6V1G1 BOD1L1 CLIP4 CNOT10 CPEB4 CRADD CREBRF CTDSP1 DIP2B EDRF1 EIF2S1 ETNK1 FAM217B FRA10AC1 FRS2 GMFB GNB4 GNL3L HDAC2 HEBP1 HIP1 IBTK ITPRIPL1 KRT19 LANCL1 LRRC58 MESD MEX3C MSANTD4 MTPN MYD88 NEDD4 NUFIP2 NXPE3 PDXDC1 PELI1 POP7 POPDC1 PPP2CA PRKAR2A PTEN PURA RAB22A RAB8B RBMS1 RNFT1 RPS6KA3 SCML1 SEPTIN8 SERINC3 SKAP2 SLC2A14 SLC2A3 SMARCA2 SMIM13 SNX4 STAU1 TCEAL8 TCEAL9 TMED5 TMEM144 TMEM245 TMEM268 TYW3 UTP25 YAP1 ZDHHC20 ZNF559

Column: 41598_2020_69737_MOESM4_ESM.xlsx-IPAH_siHDAC8_DEGs-IPAH_PAAF_HDAC8_siRNA_versus_IPAH-PAAF_Scrambled
Caption: Supplementary Information 2
Genes (111): ACSL4 AGGF1 AIDA ALCAM ANKRD1 ANKRD52 ARFGEF2 BIVM BMI1 C1orf198 CASD1 CBX6 CCNG1 CDAN1 CEMIP2 CENPQ CMTM7 CPA4 CS CYP2U1 DENND5B DESI2 DICER1 DLAT DMXL1 DPYD EAF1 ECE2 EIF2AK3 ERLEC1 FAM217B FBXO28 FCHO2 FKBP5 FOXD4 GABBR1 GLUD1 GMFB HDAC8 HIP1 IL6ST INPP5A ITGB1 KCTD5 KLF2 KLF4 LCOR LEPROTL1 LHFPL6 LRRC58 LYSMD2 MAGEH1 MARK2 MDM2 MIEF1 MRPL19 MRPS10 MSANTD4 NCBP2 NKAPD1 NPHP3 NUP160 OGA OXSR1 PAFAH1B2 PCNP PDXDC1 PJA1 PLSCR4 PNRC2 POLR3G POM121 PRAP1 PSMD4 PTDSS1 PTPN14 PWP1 RAB12 RAB28 RABGEF1 RNASEL RNF38 RO60 RSAD1 SARNP SAXO6 SEMA7A SLC25A43 SLC27A1 SLK SRD5A3 STEAP2 STMP1 SUCLG2 SUCO SUPT3H TANK TGOLN2 TMED10 TMEM47 TNXB TRAPPC1 UBE2E3 UBE2N UBE2W UHMK1 USP45 UTP25 YES1 ZNF24 ZYG11B

Column: 41598_2020_69737_MOESM4_ESM.xlsx-Heatmap_Figure_4F-Gene
Caption: Supplementary Information 2
Genes (47): ANKRD1 ATP2B4 CEMIP2 CENPQ CMTM7 CPA4 CPEB4 CYP2U1 DENND5B DESI2 DICER1 FKBP5 FOXD4 GABBR1 GYG1 HEBP1 HIP1 IL6ST ITPRIPL1 KLF2 KLF4 KRT19 LCOR LYSMD2 MRPS10 NCBP2 OR2A2 PELI1 POLR3G PRAP1 PURA RABGEF1 RBMS1 RHOBTB1 SDC4 SEMA7A SKAP2 SLC25A43 STEAP2 TCEAL9 THSD4 TMEM47 TNXB UHMK1 YAP1 YES1 ZNF559

Column: 41598_2020_69737_MOESM4_ESM.xlsx-Heatmap_Figure_5F-Gene
Caption: Supplementary Information 2
Genes (19): AGGF1 BBC3 CCND1 CCNG1 COL1A1 CPA4 DCAF12 KLF2 KLF4 LEF1 MYD88 MYLK NEDD4 OXSR1 PRKD1 PTEN RARA SLC2A4 SRI
